Source: Rummagene, which extracts columns of genes from supplementary tables. Genes are given as human symbols even where the study used another organism, and not in the table's order.

Genes (21): ALOX5, C5AR2, CCL18, CCL23, CCL3, CCL4, CCL4L2, CCL7, CD33, CLEC7A, IL10, IL1B, IL6, LILRA5, LRG1, LTBR, NCF4, NR4A2, SAA1, THBD, TLR2
Column: main.nxml-Table_3-Unnamed_0

Paper: PMC11145239
